Gene lists read by software from the paper's tables and supplementary files (Rummagene). Names were converted to human gene symbols, whatever the organism studied; row order is not kept.

Genes (92): CACNA1C DMD ITGB8 SGCD ADCY3 DAG1 TNNI3 ACTC1 LMNA SGCG ITGA9 CACNG7 CACNG2 CACNA1S CACNB3 MYH7 ACTB CACNB1 TGFB3 SLC8A3 ATP2A2 ITGB6 ITGB5 CACNG3 ADCY5 CACNA2D1 ITGA5 ITGA4 ADCY8 LAMA2 ITGA3 HPRT1 ATP2A1 ITGA10 CACNA2D3 IGF1 MYL2 ITGA2B SGCA TPM2 ITGA11 TTN DES AGT ACTG1 SLC8A1 ITGA8 TGFB1 SGCB CACNG5 TNNT2 ATP2A3 GNAS CACNG1 ADCY2 CACNG8 CACNB2 TPM4 MYL3 CACNA1D ITGAV GAPDH MYBPC3 TPM3 ITGA1 RYR2 TGFB2 EMD PLN TPM1 ITGA6 ADCY6 PRKACA TNF ITGB3 SLC8A2 ITGA2 ADCY1 MYH6 CACNA2D2 ADCY9 CACNG4 CACNB4 CACNA1F PRKACB ITGA7 ITGB1 ITGB4 ADRB1 ITGB7 ADCY7 TNNC1
Column: 41598_2024_78983_MOESM3_ESM.docx-0-Genes_mouse

Paper: PMC11564883
